Paper: PMC3469769
Source: Rummagene, which extracts columns of genes from supplementary tables. Genes are given as human symbols even where the study used another organism, and not in the table's order.

Column: v1.xml-Table_1-Gene_protein
Genes (29): ALDH2, ANGPT1, APOA1, APOA4, APOC3, CYP11B2, CYP7A1, GATA6, HBE1, HNF1A, HNF1B, HNF4A, KDR, LIPC, LPL, LTF, NPPA, NR0B1, NR1H4, NR1I2, NR5A2, NRP1, PCK1, POU5F1, PPARA, RARB, RBP2, SHBG, SLC9A1
